Paper: PMC9281068
Source: Rummagene, which extracts columns of genes from supplementary tables. Genes are given as human symbols even where the study used another organism, and not in the table's order.

Column: 41065_2022_Article_241.nxml--Gene
Caption: other terms (Fig. 2C-F). The hub genes were queried using the UniProt database (Table **5**)  Identified hub genesCDK1CCND1RAF1CDKN1BBTRC
Genes (5): BTRC CCND1 CDK1 CDKN1B RAF1
